Paper: PMC11226654
Gene lists read by software from the paper's tables and supplementary files (Rummagene). Names were converted to human gene symbols, whatever the organism studied; row order is not kept.

Column: 41598_2024_66614_MOESM2_ESM.xlsx-stemness_self-renewal_gene_set-Supplement_2_Shared_genes_with_significant_expression_in_the_prolifration_self-renewal_gene_set_group
Genes (106): ALOX5AP, ARG2, ARHGAP18, BUB1, BUB1B, CALML4, CCNB1, CCNB2, CCND1, CCND2, CCND3, CD22, CD36, CD38, CD86, CDC16, CDC20, CDC23, CDC25C, CDC27, CDC45, CDC6, CDC7, CDK1, CDK2, CDK4, CDK6, CDKN1A, CDKN1B, CDKN2A, CDKN2B, CDT1, CHEK2, CLEC5A, CLIC2, CPA3, CR1, CRIM1, CSF1R, CST7, CYBB, CYP1A1, DCHS1, DTL, E2F1, E2F4, ELANE, EPX, F13A1, FAM3C, FAM43A, FLT1, GALC, GCNT4, GNG13, H1-2, H2BC21, HAL, HDC, HGF, HLF, HPGDS, ID1, IGFBP7, IGLL1, IRF8, LGALS1, LRRN1, MANSC1, MCM3, MCM4, MCM5, MCM6, ME1, MEIS1, MLEC, MLLT3, MPO, MRC1, MS4A2, MS4A3, MYC, MYCT1, NCAPG, NKG7, NUSAP1, P2RY14, PAG1, PIK3IP1, PLA2G7, PLD1, PMP22, PPBP, PRKCH, RBPMS, SELPLG, SETBP1, SGIP1, SUCNR1, TAMALIN, TESC, THBS1, TNFSF10, TNFSF13B, TYROBP, VIP

Column: 41598_2024_66614_MOESM2_ESM.xlsx-Differentiation_gene_set-Shared_genes_with_significant_expression_in_the_Differentiation_gene_set
Genes (87): ARG2, ARHGAP18, CD22, CD36, CD38, CD86, CDC6, CLEC5A, CLIC2, CPA3, CR1, CRHBP, CRIM1, CSF1R, CTSG, CYBB, CYP1A1, DCHS1, DTL, EMCN, ESPL1, FAM3C, FAM43A, FGD5, FLT1, FOXO1, GALC, GCNT4, H1-2, H2BC21, HAL, HDC, HGF, HPGDS, ID1, IGFBP7, IRF8, KNL1, LGALS1, LRRN1, MAD1L1, MANSC1, MAP2K1, MAP2K2, ME1, MEIS1, MLEC, MPO, MS4A2, MS4A3, MYC, MYCT1, NRIP1, NUSAP1, P2RY14, PIK3IP1, PLA2G7, PLD1, PMP22, PPBP, PREX2, PRKCH, RB1, RBL2, REL, RELA, RRAS, RRAS2, SELPLG, SETBP1, SFN, SGIP1, SKP1, SKP2, SLC4A1, SMAD2, SMAD3, SMAD4, STAT1, SUCNR1, TAMALIN, TESC, THBS1, TNFSF10, TNFSF13B, TYROBP, VIP
